Paper: PMC4099050
Gene lists read by software from the paper's tables and supplementary files (Rummagene). Names were converted to human gene symbols, whatever the organism studied; row order is not kept.

Column: BMRI2014-569632.pdf-4-CLU
Genes (9): AZU1, CCL3, MMP9, PIP, S100A9, S100A8, PTGS2, SOD1, OSM

Column: BMRI2014-569632.pdf-10-TF
Genes (5): PFN1, KRT1, LYZ, DCD, ANXA1
